Paper: PMC11685001 (part 3 of 3)
Gene lists read by software from the paper's tables and supplementary files (Rummagene). Names were converted to human gene symbols, whatever the organism studied; row order is not kept.

Column: ART-77-99-s007.xlsx-STable_2_gene_list_of_module_m-MEgreen_Gene
Genes (454): LUC7L2, B3GALT1, MSL2, PIK3R3, UBA2, B4GALNT1, PLEKHA3, STT3B, ATXN2, MYLK4, BCLAF1, ENY2, BTF3L4, EIF2A, KLHL28, AHCTF1, AASDH, RPRD1B, ZNF41, SNRK, ALG6, UBE2G2, HNRNPH2, ICA1L, CBLL1, TPR, PLA2G4F, SKP1, FGD4, ZNF407, TRMT1L, PDLIM3, RBL2, RAB21, PTDSS2, ARPP19, DDX54, DNM2, DGKG, TAPT1, KLHL24, BROX, ARHGEF10L, AASDHPPT, PDS5B, EPB41L5, RAB2A, RBM12B, FPGS, STAG1, HADHA, RAB3GAP2, VPS13A, FBXL18, RUSC2, CCDC91, ZXDB, TMEM106B, SF3B1, SPTB, HAPSTR1, SENP3, KIZ, GPCPD1, ZDHHC17, EIF4ENIF1, WDR77, SLAIN2, EIF2B5, SMC5, SCAF11, RAMAC, WBP4, ASCC2, DDX52, MAVS, NXN, PPM1B, MTREX, HHATL, WDR12, TRIP11, HSP90AB1, ABLIM1, POLR3E, POLR1F, YIPF4, PCGF6, PPP6R2, NHLRC2, HEATR3, UBR2, SAP30L, SYF2, HMGB1, SLC16A12, NTAQ1, PCM1, TGM2, MBLAC2, INTS8, DFFA, CNBP, AK6, PITHD1, IFT74, TIMP3, CACUL1, SLC35D1, METTL14, SRPK1, ACTR3C, CLASP1, MED18, CCP110, YIPF6, GATAD2B, XRRA1, RBM18, LONRF2, PPP6C, RLIG1, PCSK4, PPP1R7, CLINT1, PACRG, HSPA1A, GYG1, ESCO1, ADAMTS19, ACOX1, PSMA3, POLDIP3, UFL1, C10orf88, ANO5, B4GALT3, EXOC8, CD59, THNSL2, DCLRE1A, JADE1, CFAP61, PGM5, HEBP2, BBS2, FARSB, E2F6, APPBP2, PEAR1, CUX1, NEBL, USP45, MOSMO, SOS2, LIMD1, NUDT21, EIF2AK4, PTK2, PPP2R5D, TMEM204, SUGT1, CC2D1B, UBE2D2, SEC24C, PPP1CC, CLIP4, PTPRM, CPD, LZTS3, RABGAP1, USP9X, CHUK, BCAP29, AASS, MRFAP1, MMP28, XPR1, ZNF615, RUNDC1, TUT4, DNAJC7, PPID, USP33, GON7, DICER1, CHURC1, GABRR2, MED21, PUS7, MOB4, MBD1, NBAS, SLU7, PUM1, ACVR2B, DENND4B, TPP2, PKP2, UBXN7, COPS2, ZFP91, NEK4, COPS5, SLC11A2, UTP20, USP34, UBE2QL1, EXTL3, PLIN5, TMEM192, ZNF564, ATG16L1, ZNF770, FNTA, ACSS3, USO1, POMGNT2, PLLP, MTFR1, BRWD1, LARS1, MINDY2, RPS6KA5, MED12, TOGARAM2, TUBGCP6, EIF1AX, NUDT4, CKAP5, EFHD1, HBP1, ZNF384, PPP2R5B, CAPN7, RBM19, OTUD7B, MFN1, SRSF1, ARHGAP6, LIFR, AP3M1, ARFIP1, AKIRIN1, PEX11A, SCYL1, EMSY, USP13, ABCC5, SNTA1, PPP6R3, ARRDC3, TXNL1, PPP1R2, APC, PPP2R5A, NUP98, SPOPL, GFOD1, ZNF75D, SNX3, GINM1, KIAA0232, STYX, TAF7, MTERF3, DPH6, FOCAD, FBXO21, CPAMD8, HACL1, TUBG1, ZFAND4, DHX36, MED4, N4BP2L2, ACSM5, MYO18A, MTRF1L, LRRTM4, MIA2, DHX29, PTP4A1, CPNE3, PTCD1, PLPBP, C6orf120, VEZT, ZNF532, TMED8, SYPL1, ANKRD52, FOXK1, F8, DNTTIP2, SEC24B, CSE1L, ANP32E, RFK, TSSC4, MTERF2, MYO9A, RSL24D1, STX17, PTPN3, FEM1C, NFE2L1, WASL, AFG2B, NCOA2, COX4I2, ANAPC13, FIGN, DGKZ, EIF3M, FLNC, GOLPH3L, UBAP2, B3GALNT2, UBIAD1, ZNF638, ZBTB41, CNOT11, TNS2, BNIP2, ZFAND6, PLAGL2, LETM1, CSTF2T, PRKG1, TMT1A, MPRIP, FXR1, KCMF1, CTH, TRAPPC8, WDR33, SBNO1, LSM14A, SURF6, PPP2R5E, BCL7B, GALK2, H2BC21, GOLGA7, CCHCR1, KCNMB4, PM20D2, FAM199X, CEBPZ, ZCCHC10, TYW2, OPA3, C1orf21, CHMP2B, FRS2, MAPRE2, RETREG1, LMCD1, XK, UEVLD, PAFAH1B1, NMRK1, ZNF546, POC1B, ARFGEF2, UTP11, MUC3A, GPRASP3, FBXL20, FBXW10, MTOR, TTC19, FBXO3, ZNF774, RNF11, NUP133, ANO6, BRMS1L, SH3RF1, ENPEP, ZRANB1, TOR1AIP1, TXNDC16, MTMR14, MTMR4, HPN, GCFC2, PHKA1, SNX19, ZNF224, ALPK3, CAMTA2, TJP1, TPRA1, PSMD3, TATDN1, ABTB2, BTRC, NEK9, CCDC117, ADRB2, HNRNPA2B1, UBE2N, SEC14L1, TJP2, UBN2, VAPA, ATP6V0A1, TMED5, PRICKLE3, ZDHHC2, UBE2D1, FKBP3, GJA4, MAPKAPK3, SGCD, TSR1, LMTK2, NUDT16, SYTL4, HCRTR1, ZEB1, GPX3, PICK1, ARK2N, FBXL3, LRP1B, PSMD11, VTA1, DDX6, FAM241A, AXIN2, TCAP, ABCA5, SLC26A1, SMAD3, MYOZ2, BTBD10, IKZF2, GGT7, TARDBP, NOL10, YBX2, NUP43, FAIM, RAD21, CHM, CERT1, PTGES3, SYCP3, MPG, NUCKS1, FBXO31

Column: ART-77-99-s007.xlsx-STable_2_gene_list_of_module_m-MEdarkturquoise_Gene
Genes (339): TOM1L2, YME1L1, TOMM70, HERC3, COPS7B, MYH14, UBN1, MUC20, TXNRD1, TSC1, CEP68, IFNLR1, ZNF891, DHRS7B, SLMAP, LTA4H, NSFL1C, CTSF, KLHL41, NPEPL1, PYM1, SENP2, SHPRH, IPO11, FBXL5, PRPF6, NKAIN2, TBX15, U2SURP, SCCPDH, CROT, SMURF1, ASH2L, MAPK4, SYNPO2L, UNKL, MYBBP1A, FAM47E, ZNF502, ZDHHC16, ACSS2, NOMO1, SCRN3, GRM1, SH3BGR, G3BP1, ZBTB3, UPF2, PELO, MOAP1, HTATSF1, TRAPPC11, USP14, DCAF6, CCNDBP1, SLC25A23, PCDH9, CRBN, MYPN, NUMA1, PDE4DIP, PPP3CB, AP3S2, NFYC, DDB1, CCZ1B, ALDH3A2, MAU2, IRGQ, VPS4A, TMEM237, ATG9A, AAAS, ARIH2, AP5S1, MAP4, BMPR1A, BRF2, PCDH12, KANSL3, UNC79, SCHIP1, XIRP2, TBC1D20, NRAP, ZSCAN18, MYO18B, TSC2, RAB40B, ZNF322, PPM1A, CIRBP, OSBPL6, FILIP1, SVIL, TSPAN3, ZNF23, EIF2S2, CACNG6, SRSF8, C10orf71, RPAIN, SRL, ZDBF2, GPA33, MPDZ, COL4A5, B3GNT5, APBB1, ATF1, CACNB1, PHAX, NSF, CASTOR2, CAND2, LARP1B, AKAP6, CLCC1, ZNF74, HSPB2, CUL4A, ZFYVE26, SMARCD3, SNPH, BIN1, NEK7, SLC29A2, LMAN2L, TUBD1, GTPBP3, USPL1, ADCK2, AHCYL2, HADH, LURAP1, AMOT, KRIT1, DDX46, H3C6, VPS39, RWDD3, DUSP16, ZNF527, THAP6, WASF3, FRMPD4, PACSIN3, TRIM72, CCDC183, STYXL2, SMU1, UBQLN2, LRRFIP2, EIF4G1, POLE3, ZNF155, TYRP1, TUT1, MIEF2, AGO1, SMIM13, TSHR, UROD, PRPF4, TRIM65, SLC44A2, NR5A2, RCCD1, CHMP7, ECEL1, NGRN, CFAP418, IPO13, CTNNBIP1, GPRASP2, GPAM, RTF2, LAPTM4B, MAP1LC3B, TTC33, SH3BP5L, CLCN3, ALKBH5, FKRP, PSEN2, FLII, ELAC2, FAM110B, PHF10, FTO, ATIC, TRIM32, LMOD2, TMEM161A, ABCA3, ANKMY2, MAP3K20, UBE2O, FSD2, ANKRD23, BKGD, RIC8B, USF3, HSPA1B, TTC4, STK40, RMND5A, RAD52, DUSP29, ZNF592, SEMA6C, AIMP1, AUH, KLHL8, LEAP2, ANKRD13C, NKIRAS2, STK25, PRKN, HOXA9, RASSF9, TMEM8B, POMGNT1, MAP2K1, CSDE1, DROSHA, SCAF4, MID2, SLC30A6, PALS1, CEP131, ME1, SRPRA, FAM53C, COPZ2, INTS1, SIX5, MTMR9, EPHA4, PAIP2, CORO6, LYSMD4, ZNF248, EVI5L, CRY2, PPP1R3F, RRM2B, MCPH1, PRUNE1, WBP11, MYNN, ZNF641, YPEL2, KTN1, ANKRD40, TBC1D24, TRAK1, TM2D3, POGZ, ZNF584, INTU, APCDD1, ZCWPW2, MTARC1, C1orf216, MAPT, MSH3, RNF20, LIG3, ENSA, AHCY, LONP2, SAR1B, NR1H2, C1orf174, NUDCD3, LRRC41, RCC1L, VIRMA, WFS1, KLC4, EPRS1, ZSCAN30, NEU3, SOD1, RNF167, LANCL1, ELP4, KBTBD6, SP2, NRL, CAMK2A, CUTC, GAREM2, ANKRD39, CEP295, SLC47A1, ZC3H18, MAPK14, PEX6, RALGAPA2, GID4, FGFBP3, NGLY1, STOX2, ING5, ANGEL2, SLC25A26, NLRX1, KLHL27, UBR1, UBE2V2, MAN2C1, NR2C1, VPS50, ZNF713, UBXN2A, TFDP2, MET, ZKSCAN5, CIZ1, GIN1, ULK2, COPS7A, PRPF40B, HDHD2, CNNM3, ANXA7, DCUN1D4, LRP4, PATJ, CRELD1, PPIL2, GEMIN5, RABEP1, PSMD7, CASK, GBF1, DNAJA2

Column: ART-77-99-s007.xlsx-STable_2_gene_list_of_module_m-MEtan_Gene
Genes (271): PSD3, GPR65, CD80, IL4I1, GCH1, CCDC15, HLA-DQA1, SIRPG, CCRL2, CD2, PYHIN1, RAB11FIP4, BPNT1, MAP4K1, LYG2, TYMP, MBNL3, BBS9, CCL4, CD86, CCDC112, ZNF550, CD3D, FASLG, CD72, STAMBPL1, GRK2, FBXO6, SEPTIN1, TYW1B, SRD5A3, CCL21, FLT3LG, TRIM59, HLA-DPA1, GZMH, LIME1, CD6, CD83, CLCN6, CLEC2D, LAX1, HLA-DRA, NFKBIE, ZNF469, ABCC2, TNFRSF14, HAVCR2, SHTN1, ZNF875, ZNF431, CD8A, RHOH, KLHDC7B, RASSF7, ID2, ZNF611, CCR2, DOCK10, GPR160, IDO1, TRIM36, PUM2, CAMK4, PTGER4, CD3E, SKAP1, CD74, SLA2, MCM9, HHAT, CAMKK2, GZMK, TNF, GRIPAP1, DENND6A, NUDT17, SIT1, HOXB7, HS3ST3A1, CCL8, RBM39, PPIB, SLAMF1, UNK, ZCCHC9, CD247, NKG7, PHACTR1, DUSP2, NELL2, CXCL13, P2RY6, ZKSCAN8, SUCO, VAMP1, IL18BP, ZNF317, CSF1, HCST, PALB2, UBD, KIF21B, CD52, SFMBT2, CAPN10, IL12RB1, GPR162, RARRES1, NCOR2, HLA-DRB1, SDS, MIDEAS, EDC4, INIP, P2RX7, HEXIM1, MRGBP, ZNF559, CNPY4, SLC25A22, CEP128, CD84, CCDC170, FCRL6, MACF1, IFI30, ADAP1, HLA-DMA, ARAP2, C8G, PCDHGA12, APOBEC3C, CASP9, NECTIN3, HEYL, CCL5, PUS7L, C1orf105, ZNF57, LAT, N4BP2L1, GPR132, RBM25, EID3, HNMT, GATA3, WARS1, P2RX4, PTPN7, MYO1G, RASGRP1, MB21D2, HAUS6, CCL2, OSTC, CD96, TBX21, GBP5, ADAMDEC1, RSRC2, THEMIS, MSR1, TFEC, HLA-DPB1, SLC4A4, ZNF675, SENP1, KNTC1, PLA2G2D, NUP155, SLC12A7, PTPRA, ATP2A3, KLRK1, RBP5, C3orf38, GSAP, CD244, PPP1R21, NBPF12, CGAS, CD5, PHLDB1, CXCL11, ADPGK, SLAMF8, PSMB10, IL15, SPN, DENND2D, TNFRSF9, GXYLT2, POFUT3, PRF1, ZNF260, CCL19, NHERF1, CXCL9, HLA-DQB1, ANKRD22, SH2D1A, IKZF3, CIITA, LILRB4, ZNF555, OR2I1, IL2RB, GZMB, SLAMF6, ARFIP2, GBP2, HEG1, DEF6, STK11IP, YIPF5, CXCL10, DENND1C, CD27, KYNU, CDC6, FAT1, IRF8, SMC6, RIPK2, CXCR3, SEPTIN6, LMBR1L, LCK, ANKRD36B, APOL3, EOMES, PATL2, CYBB, SLC8A1, CXCL2, BOD1L1, TNFAIP2, HAPLN3, TBC1D31, CCR5, IRF4, FCHSD2, SPATA25, MCOLN2, CDK20, GZMA, PAXIP1, RINL, GBP4, MAP3K5, ESYT1, RC3H2, SUMF1, ZAP70, MAGEF1, HLA-DMB, PCNX2, EVL, ZNF518A, CD8B, TOX2, TMC6, SLC6A12, NUB1, ADA2, CCL4L2, SLAMF7, LRBA, MIEF1, TAPBP

Column: ART-77-99-s007.xlsx-STable_2_gene_list_of_module_m-MEdarkgreen_Gene
Genes (273): MDK, PRKAR1B, CMPK2, B2M, NSMCE1, NECTIN2, IFI6, BTN3A1, CMTR1, PLP1, ZC3HAV1, PHLDB3, TRIM69, CALCB, RGS14, GALM, PTN, SLC15A3, MCM2, PSMB8, ZNF766, ISG20, CNP, EIF2AK2, TNFSF10, SEPTIN5, NHLRC3, N4BP1, BST2, TRIM5, IFIH1, PARP9, LYL1, NSUN3, DDX60, STAT1, IFI44L, TRIM56, APOL2, LAMP3, GPBAR1, WDR17, TASOR, IRF1, OGG1, ZDHHC13, CYSLTR1, NUP205, OAS3, CD274, ZNF512, NISCH, BTN3A2, ISG15, CACNG8, B3GNT7, LAG3, PML, DDX60L, E2F8, CD200R1, FSIP1, SESN2, IFIT2, YEATS2, IFIT1, TMEM123, IRF7, C4A, UBA7, ENTPD4, CFB, RFC3, BBX, SHFL, ZMYND19, SPTLC2, OASL, HLA-F, APOL1, LGALS9, MX2, TRIM25, MS4A1, DDX11, SAMD9L, PLXNC1, PPP1R26, NCOA7, LYPD5, TMEM229B, PLAC8, ASNS, SLC7A1, RSPRY1, RABIF, RNF207, PPFIA4, EPSTI1, TRIM22, SLC7A11, RMI1, PPA1, TRIM14, VPS9D1, INHBE, SIGLEC12, ZBP1, TRIM21, MYD88, TRIM2, IPO8, HERC5, PLAAT4, IFIT5, EHD4, PNPT1, DNPEP, PSMB9, FAS, SHMT2, IL15RA, APOL6, STAT2, ZNF382, FMR1, TMEM140, CCDC102A, P2RX1, TRANK1, XAF1, FNDC3A, GDF15, TCEAL1, CASP1, PDE8A, TMEM254, ETV7, SP100, WDFY1, ALG11, ESF1, IL18, DTX3L, DHX58, UNC5B, CIMAP1B, PARP10, PARP12, LGALS3BP, MX1, AGRN, USP18, ZNF239, ADAR, POMK, MZB1, TONSL, FCRL3, PSME2, ATF7IP, ZNF268, RBCK1, GTPBP2, CD300E, PRKRIP1, RUFY4, SP140L, BTN3A3, SP110, GARS1, ABCD1, SLFN12L, NLRC5, RAB11FIP5, RTP4, ZNF625, LYSMD2, IRF9, ACTR8, RNF13, GBP3, NCAPG, NOD2, PARP14, IFITM1, SHISA5, APOBEC3A, CCL11, SVOP, TARS1, CLDN23, MYRIP, ANKRD33B, AFF3, XPOT, GLS, OAS2, IFI27, STMN3, PCK2, ZNFX1, METTL4, PMAIP1, HES4, IFITM3, TAP2, UFSP1, AGTRAP, TJP3, IFI44, TZMP1, SLC38A9, CD1D, RMDN3, LY6E, NMI, UBE2L6, CENPC, ZBTB42, PLPPR4, CHMP5, TAP1, PPM1F, PDCD1LG2, TDRD7, HLA-C, TENT5A, HLA-A, NUDT14, SAMD9, PLSCR1, RSAD2, HERC6, SPIB, GIMAP7, TLR3, ARL6IP6, IFIT3, RIGI, PHF11, HS3ST3B1, CCL13, LAP3, PRIM2, GSDMD, CARS1, TUBG2, HLA-B, ZNF350, ACER2, TASL, ETS1, PAK1, MOV10, PEAK1, BCCIP, PAAF1, DDIT3, TREX1, UCHL3, USP12, MASTL, PSME1, OAS1, PHGDH, BATF2, IFI35, HELZ2, SUSD3, ZNF780A, GBP1, TRIB3

Column: ART-77-99-s007.xlsx-STable_2_gene_list_of_module_m-MEroyalblue_Gene
Genes (206): NHLRC1, OAZ2, POGLUT3, DIXDC1, CRHR2, PWWP3B, ZFYVE19, CCDC171, DYSF, CX3CL1, SLC2A5, PARP1, SLC10A7, MSH2, NPHP1, IQSEC1, PPDPFL, ASB15, RNF128, CRYM, MAMSTR, MROH7, NSL1, PBX3, ANKRD35, DYRK1B, TPPP2, SLC35F1, COLQ, SYPL2, NT5C2, CAMK2G, APLN, EID1, UNC45B, VWA7, PECR, CDCA7L, IRS1, CAV3, DENND1B, MAN2A1, LSMEM2, CX3CR1, ARHGAP19, DLK1, THAP8, ZNF662, MAMLD1, ADK, YIPF7, TMEM106C, CCR3, PPP2R3A, LCOR, ART5, ALDH4A1, SCN4A, PLA2G4C, PPP1R3A, FBXO40, LRRC14B, RASGRP3, SERPINI1, STXBP6, PER3, ASB14, STX7, GSTM5, CXXC5, THAP2, ZRANB2, SMYD3, KBTBD13, AMPD1, ME3, ACHE, PMVK, EIF2S3, SLF2, RBFOX2, LDAF1, CLCN1, WFIKKN2, ZDHHC11B, PPARGC1B, FGF13, PLEKHH3, TMEM25, SEC16B, ARVCF, MDH1B, GATM, UCKL1, GPT, STBD1, TMEM182, PIP4P2, CZIB, SPRY2, PRMT7, CNNM4, LGI1, SUOX, SEMA6D, PDZRN3, ACYP1, ABHD10, TRIM7, ALDH5A1, C4orf54, NREP, VPS45, PALM, ZNF519, GADL1, SYNM, NEK10, PCYOX1, RAB33B, KLHL13, SBK1, VPS52, DOCK4, DPF3, RBM24, ITGB6, STEAP3, HOPX, MOGAT1, MAP2K3, MYLK2, FOXN3, ZNF211, PRR33, APOBEC2, TOB1, GSTA4, MCU, CCDC146, LIMCH1, MYADML2, PCMTD1, KLHL31, PPP1R16A, CACYBP, LGALSL, TRIB1, ASB5, FDFT1, LRRC39, PPP1R14C, CCDC9B, CLASP2, ANKH, FANCL, CETN3, PSIP1, DRC4, PCDHB5, SLC29A1, ZNF573, LRRC20, SGCG, MAF, FANCC, CASQ1, JPH2, VPS8, LMOD3, TMOD1, CADM1, ZSCAN2, TCEANC, GSTM4, TMCC1, PTPA, ALPK2, MSH6, LSMEM1, KLHDC8B, CSRP3, CLIC5, PDE4A, AOPEP, ZNF443, SMARCA2, RTN4, PHKG1, HDAC9, C12orf75, UGT3A1, TMEM126B, MEOX2, MTHFR, MYOZ3, UBE2G1, TNIK, MYLK3, KY, TEAD3, SHMT1, LAYN, CDKAL1, PLCD4, FAM217B

Column: ART-77-99-s007.xlsx-STable_2_gene_list_of_module_m-MEcyan_Gene
Genes (194): CLTCL1, OCRL, SSH2, OGA, CEP85L, ZMYND11, DPM1, SP1, ZNF24, STAC3, CYP27A1, VAMP2, SATB2, PTTG2, NPPA, SPPL2A, CDKL5, HYCC1, NUDT13, ANKRD34A, ARNT2, THRAP3, CAPN8, SPOCK1, MIOS, PPP3CC, MTDH, NUP37, EAPP, VPS72, COL28A1, CALM1, TFB2M, SMAD4, TXNIP, GLUL, SETD6, RANBP2, ASPH, LGI4, NEDD4L, TNKS, HNRNPU, ACSL1, TAF5L, NEMF, AGPAT3, CLOCK, PLIN2, CEP104, RHEB, PNRC1, CLK1, CSPP1, ATP6V1E1, UBC, HOOK3, DLG1, MAST2, ZNF189, PHF3, ROCK2, PA2G4, ABCC1, NDEL1, CLTB, ATOSA, CNOT1, TSC22D3, DCAF5, SMPDL3A, ANKRD27, FYB2, PDCL3, KAT6A, PARD6B, MT1X, EYA4, UBXN4, USP53, FOXO1, ERC1, CNST, SLC19A2, MFGE8, SPINK2, IL6R, EDEM3, FURIN, SECISBP2, KIAA1143, QSOX1, KDM5C, DCTN2, NRG2, ECHDC3, SETD2, PEX5L, APEX1, ANK3, RPTOR, STAMBP, F2RL3, AMFR, WDR70, MCL1, CUL1, ANKLE2, MED28, OAZ1, WBP1L, ARIH1, CSF3, MRLN, TOX4, ICE1, FAM107A, RNF114, NCOA3, TNIP1, CELF1, FHIP2A, NOP14, PDE7A, PDK4, TRIM63, TMEM132B, SENP5, TMEM233, SMG1, E2F4, PARD3, MAFG, ARRDC2, BRAP, UBQLN1, OSBPL9, GTF2A1, RBM27, IQSEC2, BTBD3, PHAF1, KLF14, NYAP2, MYF6, SUPT6H, EIF3A, CEP350, TNS1, ZZEF1, WBP2, AGO4, RRS1, CRIM1, ABHD5, RBBP7, LIX1L, FCN3, GPAT4, OTUD4, TSC22D1, BTG2, RAB3GAP1, DDIT4, SF3A1, SIMC1, FAM222B, PPP2CB, ARMC8, PFKFB3, GAPVD1, FKBP5, FNBP4, CFLAR, EPS15L1, DCAF12, SPEN, SNX27, TOP2B, GADD45G, GDNF, C11orf68, WDR74, BEST3, UHMK1, GAS2L2, DDX20, SLC7A6, RC3H1, PITX2, SEC16A, UBAP1, YY1AP1, PIK3R1

Column: ART-77-99-s007.xlsx-STable_2_gene_list_of_module_m-MEpink_Gene
Genes (191): MCFD2, LMBRD2, GBE1, CDC27, SH3D19, HOMER1, LARP4, PSMD14, UBE4B, CCT4, PSMD12, GABARAPL1, P4HA1, FYTTD1, FXR2, PALLD, OGDH, SLC25A46, AP1G1, SNRNP27, DDX3X, WIPI2, SLC38A2, TPD52L1, REEP5, USP47, VPS37A, GTF3C1, UBE2H, CHML, KIAA1217, DPH2, RABL3, DPH3, FASTKD5, TCP1, PREB, PAM, C2orf69, HK1, VPS51, CRLS1, MARCHF5, ATG4A, SCAP, HSPD1, RCAN2, MAPK6, MSANTD4, RNF34, PSMB5, ATE1, CTR9, TMEM201, NINJ2, KDM4B, MORF4L2, UBE2A, TMX4, EIF4G2, ITGB1, BLTP3A, PSMD1, HSF2, PLAA, DYNC1I1, GTF3C6, POLR3GL, HSP90AA1, RTN3, SYNPO2, BMS1, ZNF385B, KCNMA1, COG1, RABGGTB, TRMT61B, PEX11B, UBE3C, CDC37L1, SBDS, TMEM38B, TNKS2, AHSA1, PCBP4, PPP2R1A, CLCN4, TRPC4AP, AKR1B10, USP54, TMED10, DCUN1D1, EGLN1, ABRA, TSPAN7, CCT8, PSMD6, PSMC1, CRYAB, CAB39, CAST, NPLOC4, NCKAP1, SERINC3, MCM3AP, XIRP1, FBXW11, COPS8, MAP2K4, ZBTB47, STRAP, NKIRAS1, PLEKHA1, HSPB7, DHX16, MORF4L1, ANKRD2, SNRPN, MYOM3, ACSS1, SEL1L, PDCD2, JAK1, GPN3, IDH3A, HSPE1, BAG3, KIF1B, IFT70A, ARL5A, DAG1, PSME4, ZFP3, SFMBT1, VCP, TMTC1, UBE3A, STIP1, MBNL2, TAX1BP1, HAT1, PSMC6, PSMD2, PPP1R12B, CCDC68, RNF144B, CYSTM1, DDX19A, PSMC2, RETSAT, EIF4EBP2, UGP2, EI24, MAP4K3, DCTN4, BLMH, ADGRB3, IBA57, ZNF106, R3HDM1, SLC22A5, UBFD1, GSPT1, DYNC1LI1, EFR3A, RNF146, GALNT2, PNPLA8, SORBS1, FOXJ3, NEXN, NBR1, SAMD13, EIF4G3, CLIP1, SLC25A20, SERPINB6, HSPA8, BCL2L13, INPP4B, BABAM2, ARHGEF12, CRYBG3, FABP7, SLC9A6, CD99L2, DHCR24, RPF1, CCDC47, PTPN11, MYH6

Column: ART-77-99-s007.xlsx-STable_2_gene_list_of_module_m-MEgrey60_Gene
Genes (155): FAM180B, SOX4, TPPP3, ANTXR1, NT5E, IFFO1, MFAP4, SCD, POSTN, PGM3, SFRP4, SULF1, TNC, COL6A2, ARMCX2, AEBP1, RCN3, SLC17A5, CHPF, SEMA3C, TMEM37, ELOVL6, CNN3, TTLL11, ECM2, WDR1, RNF2, MR1, KDM4D, OLFML2B, ANXA4, COL14A1, GPC3, CYS1, COL6A3, CRISPLD1, LPAR1, ARHGAP24, PCOLCE, TRAPPC6A, LAD1, DGKD, MYH3, TCEAL7, KRT80, TBCB, SSX2IP, SPARC, HTR7, CCDC8, MXRA5, NPNT, NELFE, PPT2, P3H2, PRMT2, CTSK, COL1A2, MEGF10, SDC2, FSCN1, BEX4, SCARA3, RPL7L1, MTHFS, RGS11, SLC41A2, COL5A2, EEF1A1, MUSTN1, DPT, MAP3K7CL, PYCR1, TAF1A, PENK, CAPN6, P3H4, XRCC4, EGLN3, CYP2J2, COL5A1, DKK3, SCRN1, ATP10A, TMEM98, ADORA1, PLEKHA4, CDH11, FNDC1, CPXM2, SLC18B1, AGPAT5, C1QTNF3, CACFD1, PLXDC1, GEM, PLCD1, ZBTB37, PDZD11, PLAU, PGAM1, COL6A1, EPS8L2, LPXN, KAZALD1, UCK2, TMEM119, IFT25, GLMP, TRUB1, PJA1, THBS3, UBAC2, FKBP10, MRC2, BLOC1S6, MEST, PTPRF, HMGN1, LUM, ADAM9, MATN2, ITGBL1, SPON1, TMEFF2, PLSCR4, CRYBG2, TSHZ3, CD276, TRAM1, GLT8D2, SERPINE2, ARHGEF2, ADAM12, CCDC80, BGN, COL3A1, EEIG2, TGFB2, COL1A1, THY1, CKAP2, MAGED2, SFRP2, PTGFRN, ZNF205, LRRC15, FN1, CERCAM, BTC, B3GNT9, PEA15, COL11A1, RAB29, THBS4

Column: ART-77-99-s007.xlsx-STable_2_gene_list_of_module_m-MEsalmon_Gene
Genes (128): SLC47A2, KAT8, RERE, ELOB, ATN1, TMA7, NUTF2, POLRMT, ARF1, CDC34, ZSCAN5A, TAF6, RPS26, GSTP1, UBXN1, RPP21, MRPL33, COX17, NDUFA11, ATP5MF, FIS1, POLR2J, AKT2, GPS2, METTL25B, UQCC5, SSU72, DCTN3, COPS9, C11orf65, TRPT1, SIVA1, ZNF703, CHCHD1, MZT2B, EIF4EBP1, GARRE1, AUP1, ZNF358, MIF4GD, MED11, ATP6V1G1, IDH3G, EPN1, MRPL58, PSMA7, MRPL57, TIMM17B, AKT1S1, PSMB6, SELENOK, UBL5, CNTFR, MRPL36, ATP5IF1, MRPL40, NDUFAF3, MGMT, NEDD8, ABHD17A, CHCHD2, NDUFS6, NENF, SPATA24, ADRM1, PGBD4, PSMB1, IRF2BP1, NDUFA2, MAP1LC3A, EIF3G, SNU13, NUDC, MED29, GABARAP, POLR2I, TRAPPC5, PSMC3, BTF3, GADD45GIP1, BANF1, EIF3I, SNRPD3, HINT1, CIAO2B, SMAP1, ROMO1, NDUFAF8, SMIM26, TOMM40, PHKG2, THAP7, EMC6, COX16, JTB, GSK3A, MRPS2, EEF1A2, BAP1, COA3, TOMM7, TOMM22, COX14, RABL6, SH3GLB2, YIF1A, CAMTA1, ARL6IP4, TOMM5, NDUFV3, SRP14, PNPLA2, SLIRP, NDUFS5, MRPL43, ATP5F1E, MINDY1, CRADD, ASPSCR1, GPAA1, PAM16, POPDC2, NDUFA3, UQCC2, CCDC124, TBC1D17, FLYWCH1, MRPL20

Column: ART-77-99-s007.xlsx-STable_2_gene_list_of_module_m-MEbrown_Gene
Genes (124): CASC3, SH2D1B, PTPN14, ATP1B1, TMEM150A, SAMD8, ST13, ZNF587, DAAM2, OSBPL11, CYP4B1, CITED2, KCNJ11, PGM2L1, EPS15, SLC49A4, UBE2R2, ZNF142, ARFGEF1, HNRNPDL, SMTNL2, C19orf47, PREP, ADD1, NEDD4, H6PD, UBTD1, MARCHF6, SPRYD7, NFIC, ARG1, GMPR, HSPBAP1, CRNKL1, RGMA, HECTD1, PER2, KIF1C, WIZ, POLL, GCNT4, BIRC6, VKORC1L1, RBM38, TLN2, EIF4A2, FOXJ2, PCF11, PDLIM1, EEPD1, CALCOCO2, PHF20, PTPRG, TMEM250, VEZF1, LGR5, MBNL1, ZFHX3, C22orf39, EIF4E3, FBXO34, FBXO32, MKNK2, ZC3H6, CA2, IP6K3, ZNF281, KLF9, HIPK2, MLF1, SH3GLB1, TENT5C, ART3, SPEG, CLUH, TOB2, ANOS1, NUDT3, TFIP11, PIK3CB, ZBTB16, STARD9, STIM1, RBMX, MLIP, UMAD1, RSBN1, LPIN1, PRDX6, SLC7A2, ECPAS, ABHD16A, SLC16A10, CLK3, FOXO3, DRG1, AFF1, RB1CC1, PIK3C2A, RNF169, ZFYVE9, SH3BGRL2, DPP9, ZFAND5, OLFM1, RBFOX1, CALCOCO1, THRB, VPS13D, TPST2, RORC, AHCYL1, ABLIM2, SSPN, DEPTOR, PER1, ACACB, ITPKB, ZNF408, TSG101, SH3RF2, KDM4C, HUWE1, GOLGA7B

Column: ART-77-99-s007.xlsx-STable_2_gene_list_of_module_m-MElightgreen_Gene
Genes (123): CFL2, POLR2M, ZDHHC3, PRORP, TMED2, COX10, FAM174A, LYPLAL1, VBP1, NMT2, AP5M1, SLC35A4, CCNJ, SMARCA5, ZNF823, MTNAP1, KCNB1, GYS1, VPS26C, RS1, AMZ2, PMPCB, DCAF11, ZNF233, SLC16A1, SIRT5, ACTN2, TMEM60, MYH15, MFF, MRPS22, ECHDC1, TEX2, NXPE3, RCN2, IRAK1BP1, ERLEC1, GSDME, ZNF391, ZNF69, COPS4, ELAC1, IRX6, MAP2K5, TSLIG3A, ATXN10, DPH5, LYSMD3, MKRN2OS, GRPEL2, EIF3J, WDR37, MIMS1, DCPH1, HCCS, PI15, RAD17, PFN2, DNM1L, SLC30A5, PCMT1, CWC22, ZFP1, MICU2, MRPL35, VLDLR, CRPPA, RCHY1, PPA2, FANCM, PDXDC1, MMUT, JKAMP, NCOA4, MPC2, VPS26A, PANK1, ATG5, RMDN1, PRKRA, OGFOD1, SLC30A9, RNF10, IPPK, PPP1CB, CDNF, EEFSEC, CMAS, ZNF275, ENGASE, NT5DC3, RPAP3, GGPS1, LBP, OTOGL, MYL6B, GHITM, MMADHC, SCOC, RIOK2, HOMER2, MSRB1, MFAP3, TSN, SERBP1, PCDHGB4, ZNF790, PDZD8, PPP2CA, RNF141, SLC41A1, RARB, ASB1, GFM2, TMEM47, BDNF, MYL12A, ABCD3, RAB18, GTF2A2, ARMC1, PAIP1, OTUD6B

Column: ART-77-99-s007.xlsx-STable_2_gene_list_of_module_m-MElightcyan_Gene
Genes (112): RASGRP4, S100A12, NUMB, CLEC4E, EDN1, DPEP2, ADGRG3, NFE2, ITGA2B, CXCR1, ACSL4, LAMC2, MCTP2, LRP10, CMIP, HBA2, FOXL1, RNF24, ZDHHC18, MAP3K1, PRKAR1A, RALB, IL1R2, MEFV, DENND3, CXCR2, ALAS2, FCAR, CYP4F3, TLN1, RPH3A, WDR55, LRRK2, C5AR2, TIFA, S100A8, KIAA0040, PHF21A, LTB4R, ZNF646, STX3, HCAR3, PPBP, IFITM2, HBB, NLRP12, ZNF8, H3-3A, ITGB3, CEACAM3, R3HDM4, SMCHD1, PREX1, LRG1, AQP9, PROK2, SLC11A1, MXD3, HBA1, VNN2, S100P, TLR4, PDZK1IP1, VSIR, CST7, RAB11FIP1, HCAR2, RIPOR2, MBOAT7, CDA, RAB11A, KLHDC4, CEACAM4, MXD1, SLC25A39, TLR6, DGAT2, ERBIN, SASH1, FRAT2, ALPL, NRGN, FCGR3B, QPCT, IL18RAP, PIK3CG, TGFA, HRH2, H3C10, RESF1, MGAM, LMTK1, ERP27, DHRS13, CMTM2, TNFRSF10C, GHRL, HSD17B11, FAM13C, MPIG6B, ATG16L2, XPO6, TUBB1, SNCA, PF4, SORL1, TMEM154, KRT23, CSF3R, S100A9, REPS2, PGS1

Column: ART-77-99-s007.xlsx-STable_2_gene_list_of_module_m-MEred_Gene
Genes (89): CCDC6, ANKRD17, CCT3, TMEM168, SF3A3, SPSB1, USP22, ZNF446, WAPL, BFAR, TRIP12, USP32, RTP2, LINGO4, RHOB, FEM1B, SIL1, IL6ST, TTC17, SBK3, ZFAT, C1orf198, ING2, FIBIN, WTAP, SLITRK4, RUVBL2, CNOT12, SLC38A1, IL17RC, CCDC157, MKLN1, MARK1, RASD1, CHD7, TRAF6, FBXO10, VCL, SLC16A9, PRKDC, GLRX, RIC1, SRSF11, PRDM2, SPAG9, SLPI, ARL8B, HMOX1, ITGAV, PAICS, YAF2, ZBTB43, SLC25A33, ZNF622, REXO2, CLIC6, NMT1, RNF115, ODC1, FADS1, PSMD8, KDM7A, MAP3K6, HNRNPK, RAI2, PPP4R3B, SORT1, TOR1AIP2, CHMP1B, VCPIP1, LAMA2, TSPYL2, CHAC1, BBS1, HOXA11, KANK1, LAMC1, NUAK1, HNRNPA3, IL33R, PPM1L, ADPRHL1, PWWP3A, ARID5B, HNRNPA1, TBC1D1, NPTX2, RBM8A, MSH4

Column: ART-77-99-s007.xlsx-STable_2_gene_list_of_module_m-MEyellow_Gene
Genes (69): TCF4, NEGR1, DLC1, GNG11, CDH5, CD34, CORO2B, MEOX1, C1orf115, DGKH, ROBO4, ADGRL4, RASIP1, EBF2, SULT1C4, TMEM71, LRMDA, ECE1, EPS8, SOX17, CAV2, CALHM5, KNOP1, MMRN2, EMCN, CD46, BCL6B, PPP1R16B, TM4SF1, TAL1, RGCC, ITM2A, SPEF2, CLDN5, EHD2, SELENOP, ZNF16, SV2B, IGF2, TSPAN13, NID2, RNF152, USHBP1, EBF1, CARD8, FAXDC2, ARHGEF15, MYCT1, PRKCH, KIT, LRRC32, SEMA4B, ITGA6, HSPA12B, ESAM, STOM, BMP5, TIE1, PDGFRB, ZMYND8, PCDH1, ZNF366, LVRN, TM4SF18, SCARA5, ABCA6, ZC3HAV1L, DIPK2B, LHFPL6

Column: ART-77-99-s007.xlsx-STable_2_gene_list_of_module_m-MEgrey_Gene
Genes (64): TTC3, ATP2B2, GAB1, GPD1, DYRK2, IRF3, AGMAT, NR3C1, PALS2, NPRL2, PPIG, IGFBP5, NFIB, BRD10, GTF2H4, QDPR, DEK, BLTP1, ZXDA, NKAIN1, PLCB1, MYLIP, ZGRF1, VGLL4, KIAA0408, MORC3, MYBPC2, RCSD1, SHISA2, RHOBTB1, KLHL33, TECR, SACK1B, DDIT4L, RAB30, OSBPL7, MBP, HJV, GREM2, DIP2C, FILIP1L, HCN1, SYTL3, RNF150, ADCY1, COL4A4, MSTN, SMIM30, ZNF138, SYNE2, NOSIP, PPP3CA, NR3C2, WDR6, GNPTG, COL4A3, SNTB1, LRRC7, BCL2, IFT80, LUC7L3, FOXRED2, CMBL, LIN9
